Paper: PMC8459683
Gene lists read by software from the paper's tables and supplementary files (Rummagene). Names were converted to human gene symbols, whatever the organism studied; row order is not kept.

Column: Table_1.xlsx-table_S4-Table_S4_The_forward_and_reverse_primers_for_qRT-PCR
Caption: analysis. The primer sequences of the included six genes and GAPDH are shown in **Table S4**  Click here for additional data file
Genes (7): FAM78B LMTK3 COLEC12 AMFR ANGPT4 TRABD2A GAPDH
